Paper: PMC10576317
Gene lists read by software from the paper's tables and supplementary files (Rummagene). Names were converted to human gene symbols, whatever the organism studied; row order is not kept.

Column: 12967_2023_4585_MOESM2_ESM.xls-Hct116_narrow_peaks_ChIPseeker-geneName
Caption: P6**2**  Additional file 2: Table S9. Hct116_narrow_peaks_ChIPseeker_annotation
Genes (964): NOS1, TSN, DNAJB6, ZMYND15, RTF1, ANXA5, EIF3D, MATN3, NEGR1, PRSS41, GLO1, NPS, ZC3H18, FIGN, PRR20A, TMEM132B, CD96, COLEC10, FAM204A, NRTN, RSPO2, STT3A, GRK7, WDR11, SMC6, HPGD, ASXL3, PDE6C, ZDHHC14, ITPR1, SDC2, CEMIP, TSPYL5, GARIN6, TRHDE, SDCCAG8, PCDH7, OLIG3, TFPI, RAPGEF5, KDELR1, FAM135B, FILIP1L, AP1S1, PLPP4, ZNF780A, C11orf58, RFX8, CYP2C8, ILDR1, ROR2, NRP2, ANO2, ZFPM2, GIMD1, F5, MYO16, AK5, CMA1, ZNF592, CA3, IGF1, TFEC, ASAH2, ZNF501, CNTNAP2, ATP2B1, CASP4, FOXP2, TNFRSF11B, DYNC1I1, OR2A7, HMCN1, ELAVL4, BCL11A, EXT1, TMEM176B, MACO1, ST6GALNAC5, RING1, SLC6A12, PSMA1, HDDC3, COL15A1, ACTL6A, RPTOR, MFSD6L, CDYL2, PTBP2, MEI4, HLA-DOB, DCDC1, ECHDC3, FAM193A, CD47, PLCL2, OR2M7, PLD5, FAM114A2, JAKMIP2, MFAP3, STOML2, SOX5, SMCO4, SLC22A2, ESR1, IREB2, SORCS1, UBE2QL1, EIF3M, GRAMD2B, KANK1, AGPAT3, CADPS2, ANGPTL7, USP17L18, CA10, SLIT1, VRK1, HSD17B3, NLGN1, TRPM3, GLYATL2, CNOT10, SPSB4, SLA, GPHB5, STK3, EPB41L4A, CDK14, TIGD2, HPS1, NRG3, RCE1, GULP1, THADA, DCC, USP10, MON1B, C8orf34, ATP10B, CPNE4, CRISP1, RPH3AL, GC, TG, MBD2, RBP2, PDE4D, DEFB132, EPHA6, ROPN1L, TACC2, RIPOR2, MYO1B, NEK11, GPR26, TARS3, TMEM108, CAPN8, MYT1L, MARCHF3, SIMC1, ATP5F1B, BLMH, TMEM232, KLHDC10, SVIL, DGKG, ASAP1, ACCSL, SWAP70, ZNF214, PRLR, VGLL4, SMAP2, LRRC7, MUC7, CACNG3, GLIS3, MED30, DOC2A, SMYD3, ELMOD1, ZCWPW2, QDPR, TMEM168, KCTD16, FOXJ3, ACVR1, OR52B2, CD86, CACNA1D, GABRA1, PLCG2, SORCS3, IKZF2, SCAMP1, HCN1, TRIM36, FOSB, LPA, SLC35F1, RCL1, NYAP2, AGTPBP1, GLRB, HMGCL, DPF3, PODXL, RPS6KA2, OR2T7, TRIR, MECOM, SLAMF1, TRNT1, SMIM38, FOXI2, KIF26B, ADAM21, CES2, LILRA2, NOP53, ASPH, NT5C1B, TOPAZ1, GPAM, S100Z, QSER1, TMEM100, TM2D1, RORB, ST6GALNAC3, RCAN1, NUDC, SYNJ1, PAX2, CD109, GATA4, NOBOX, ZNF623, BCAR3, VWF, DVL1, NKX6-1, KLHL35, MAL2, ZNF286A, TYRP1, CTH, QRFP, CCDC59, CCDC190, FAM124A, EFHB, KIAA2012, ALX3, LOC102723475, ACADSB, TMTC1, PXYLP1, ITK, MS4A1, MRPS22, ST8SIA6, ZFP3, CLDN14, BLM, GLI2, MAPK8IP3, HS3ST2, COMMD1, MICALL1, KSR2, TMEM130, ZNF169, MAPK6, KCNIP1, TEC, EFEMP1, KIAA1217, ANKRD62, PHAF1, CNTN5, INPP4A, HM13, PDZRN3, LMO7, CACNB4, PLXDC2, SLC19A1, CDC42SE2, BPIFB1, CFAP54, MCTP1, ULK4, EYA1, PLEKHG7, P3H2, SMIM32, CARMIL1, IMMP1L, CNTN1, ACAT1, PRDM4, RTP4, RASGEF1B, TAOK1, HEG1, GPR15, TSNARE1, DUSP22, BCL2, IRAK1BP1, DZIP1L, SPECC1L, USP13, OR14J1, EEFSEC, TMEM117, PNPLA8, LINGO1, KANK2, RMDN2, PPP2R5D, MMP13, SPAST, ITIH5, SIPA1L2, PRICKLE2, CD8A, CLDN1, SLIT3, C12orf75, DCDC2C, MED18, MAPK10, PCDH10, ERC2, ERC1, ABAT, EOMES, PTPRU, TNFAIP8, CEP112, ARHGAP26, TMEM88, ATXN1L, SLF2, OR2W1, FAM170A, IMMP2L, MITF, SIGLEC9, ZNF212, GNRHR, ADH1A, IL4R, SMNDC1, ANKRD50, KCNK2, PDZRN4, TTLL11, SNTN, PHTF2, GPR149, RFX4, DMBT1, GRM3, CNNM1, ESRRB, DOLPP1, KCNV1, PANK2, SLC11A2, VCP, ANGPT1, GLRA1, EGLN3, GRIK3, SLURP1, SHQ1, TPD52L1, CEP85L, GXYLT1, PPP2R2B, ANKRD6, CPO, ZC3H7B, HPSE2, WWOX, DIO2, ADAMTS2, CNBD1, MSH3, SP140, GTPBP10, PLPPR1, LDB2, BLTP1, FNDC3A, ERFE, SNX7, ICA1, GALNT14, DNAJC24, ASB3, TRPC6, ZFAND3, C6, GPR176, FGGY, ARHGAP20, EP300, COL21A1, NDEL1, BIRC6, COX7B2, PLCB1, GTPBP1, ANKHD1-EIF4EBP3, CES1, ANK3, KCNB2, DHODH, DUX4, TTC21B, MGA, ALCAM, C8B, GDAP1, GPR21, LTN1, TENM2, SRRM5, IL40, SRPRB, GPATCH2, KDM5A, LRP4, ALK, SETDB2, PLXNA2, KARS1, OR56B4, PATE4, RELN, HYDIN, PTGDR, NUS1, SCN11A, SH3D19, PCSK1, RNASE10, EIF3E, ZFAND2A, COL6A3, COLGALT2, GLI3, DDI2, ZDHHC11B, LHFPL3, GALNT13, CTNNA1, MYO3A, ENTPD1, CPNE8, TEX101, SYSRN, OR5B2, OLFML1, MINDY4, DAB1, NPIPA1, TMEM74, NFIA, ABCC4, MSRB2, TRPS1, SH3BP5L, ITGA9, NPTX2, CLASP1, SPRY1, PPDPF, PCDH20, CCDC88C, KCNN2, PTGFR, KIAA1328, LHFPL4, DKK2, ANKS1B, IGSF11, NLRP1, C1QTNF7, HMHB1, DOCK1, TRDN, CEP120, POLI, SATB2, ARHGEF10, ATRNL1, C1GALT1, GMNC, TBX5, MCTP2, LCE6A, KCNMB2, SNRNP70, TBL3, BRINP2, PID1, ADCY7, CCDC172, GBE1, ADCY3, SYNPR, COL6A5, GCN1, TYW3, DRD2, ABLIM2, HS6ST3, DLG2, ISG20, MGMT, FHIT, RALYL, LINC01897, OR6C3, UNC13B, PLCB4, DMBX1, WDR7, MAK16, PAM, GCC1, NRCAM, CSMD3, SLC7A6, CPXM2, FBXL4, LTBP1, NKAIN2, TAS2R16, PRKCE, FNDC3B, RNF180, RUNX1T1, BMPR1A, COMMD10, NADK2, FAM90A10, SP4, RSPH9, KCNH1, CUL3, KDM1B, DOCK2, FARP1, OR5P3, GJB5, ANKFN1, XPR1, TESC, TRPA1, DCD, TMDD1, CEP70, MMEL1, ANKRD36C, ZNF300, RAB42, CAPN10, KRT2, PTCH1, EIF2AK1, KHDRBS3, PHACTR4, LRIG1, CPS1, GPR158, DAZL, ASCL2, INSYN2A, PRKN, POLE4, LRRC3B, MIPEP, DYNC2I1, APCDD1, OXTR, CORIN, DNAJC5, PTPRN2, CADPS, HERPUD1, CTNNA3, TMEM26, RAP1GDS1, DCDC2, IQCE, NRXN1, YTHDC2, MRPL39, SLCO1B1, GFRA1, ATG10, SPCS3, SPATA18, GRIK2, NDST3, CHCHD6, FSIP2, CCDC178, OBI1, EMB, NPHS2, CAMKMT, NEBL, SLC25A17, DEFB115, TTC23, LAMA2, COL22A1, PARP1, NUTM2A, RELT, BRINP1, S100A7A, KCNJ16, ROS1, YIPF1, PER3, TRPC7, OR5B12, GAA, BMP10, ILRUN, RFXAP, NAV3, ARHGAP25, CD226, ATP6V1E2, KHDC1L, SKP1, PARD3B, POLR1F, COL9A1, SLC41A2, DCSTAMP, RYK, LCE2C, NUP205, MADD, PCDHA12, MNS1, OR6B1, LPP, GPHRB, PREX2, ERBB4, MAP3K20, SOCS2, ADGRB3, GNAO1, CSMD2, NXPH2, RFTN2, TP63, IQSEC3, CWH43, DDX52, GALNTL6, ISOC1, RALGAPA2, ELMOD3, AQP11, PI4KB, SCN9A, MGAM, TNKS, ZFP1, EEF1E1, ZIC1, SREK1, AP1S3, CLMP, LRP3, EXO1, EDN3, UNC13A, INTS4, ZBTB7B, SPIRE2, HABP2, CWC22, SP3, FAM171A1, YBX2, IGF1R, SH3TC1, PTPRZ1, RBMS3, MAST4, PCDH1, FSTL4, KLKB1, NME8, FAM216B, ERVH48-1, TINAG, NVL, MYRIP, TRRAP, SEM1, ADAM22, MARCHF1, CDKN3, ZFAT, CYP4X1, NEDD9, SIK3, ORC1, CPQ, ANKRD23, PWWP3B, SLC25A24, DPH6, ARHGAP10, FAM194C, SPECC1, CWC27, TNRC18, IGHMBP2, MLYCD, APELA, FBLL1, MBD5, MEIKIN, RTTN, CCR3, ZNF121, TYR, TTC3, GDAP2, PLEKHD1, TBC1D9B, RASL10B, CCDC73, YEATS2, RERG, EXT2, LIPE, TRAPPC9, TRIB3, DPP10, GPC6, CDK19, SEPHS1, KCNF1, SETMAR, SYT12, GSE1, SPATA6, BOD1L2, C10orf90, GAS2, NME5, PRKG1, ARV1, FAXC, DYNLRB2, PPP1R3A, RPS6KC1, CACNA1E, JUND, KIAA0825, NR1H3, KALRN, IL7, MEIS1, EARS2, POMC, DCP1A, MAP1LC3BP1, CACTIN, CYP1A1, APBB2, PAPPA2, CDC42EP2, SLC26A7, EXOC6B, KCNA4, TAFA2, SYT9, TENM3, KCNS3, CKS2, OOSP4B, MAMDC2, CEP63, ABCA9, SORL1, NPSR1, PCNX2, PPP1R12A, GPR137C, FEZ1, TAFA4, AXDND1, BBS9, FGFR2, ZFP90, RAB7A, MB21D2, ZNF385B, ANXA10, BHMT, LARS2, ASPM, FAM117A, ZNF608, ZC3H8, TGFB2, SLX4IP, MANF, DTX2, SYNPO, SFRP2, CALCOCO2, OR5K1, CPED1, SRGAP3, PTPN2, DISC1, RPLP0, ROCK1, COL1A2, MRPL19, UGT2B15, DAPK1, KNL1, DCHS2, CTNND2, KLHL29, SMOC2, PPP1R21, NFASC, ZNF705A, UPK2, NELL2, ADAM32, QTMAN, CCNL2, PTPRM, PUS7, GRIN2B, SNTG2, KDM3A, SSBP4, RNF20, RBMS1, AGBL1, KCNQ3, TRIM67, ZNF804B, PHACTR1, OR51G1, FOCAD, KIFAP3, RGS8, IL1RAP, PNLIPRP2, PRKCI, ACVR1C, CCDC200, MTFR1, ACSL1, EGR2, RAP1GAP2, DLGAP2, SLCO3A1, SLC8A1, BLCAP, UBE3D, SLC30A8, SORBS1, GATAD2B, DOCK4, LYRM4, SH3GL1, SUCLG2, PLCD4, PDE3A, ARMH2, H3C12, SAMD12, ERCC4, SLC13A4, FGF12, WDR49, ELAVL3, FHOD3, RPL27A, GRIA1, IL16, PTPRJ, CEP350, ANKRD30A, SPAG16, DPYS, MYLK, STK38, POGK, EPB41L1, PRPH, MAPK1IP1L, STXBP1, ST8SIA4, CDH13, SPDYC, HTR2A, SPIC, DTX1, GOLGB1, SOX6, SPATA4, PKHD1, GPR155, MAP3K7CL, SIRPA, CEP128, ARHGEF3, LONP1, OR2K2, IDE, FST, CSNK2A1, AKR1B15, TMEM270, TNFSF13B, SOX13, LHX9, NUDT7, TBC1D15, ACSM4, OR9A2, CNIH3, LCORL, GRIP1, OR10Q1, ATP8B4, PKP1, POC5, CEACAM21, PYGL, CYP4Z1, UBE2I, DNAH14, DCUN1D4, TM2D3

Column: 12967_2023_4585_MOESM3_ESM.xls-LoVo_narrow_peaks_ChIPseeker_an-geneName
Caption: vimentin, followed by sequencing to assess the potential targets of vimentin. The results showed **3**  Additional file 3: Table S10. LoVo_narrow_peaks_ChIPseeker_annotation
Genes (717): TMEM132B, NR1D1, PTPRE, PCDHAC1, RAPH1, MRTFA, PDYN, NXPE2, ANO4, PTGIS, SKI, ADAMTS2, CUX1, DLGAP2, OR2A42, PRDM1, ARG1, FAM135B, HIC2, TICAM1, HOPX, SPACA7, CDA, HPN, AFF3, TTLL10, USP36, WDR62, IFI27, GRAMD4, SYT2, FAXC, ZSCAN18, FBXL2, DGKG, PLCH2, CPEB4, EMP2, P2RX1, FHAD1, ZFP3, VRK3, SPOPL, MYBPC3, CDC42EP3, C4orf54, FJX1, C9orf43, SLC66A3, CD14, PLA2G12B, UVSSA, DPP9, IQGAP2, KCNH1, MTMR12, SPTAN1, SPOP, ADGRG1, IRS1, CHRNA4, CYP4F22, KPNA7, PTPN11, HSP90AB1, WSCD1, DKK3, ZNF333, LRRC8C, BRSK2, MYO18B, KCTD16, NPR1, NID1, HSD17B1, NFAT5, LAMB2, CERS5, CCDC180, SLC7A13, AKAP1, RSF1, RABGAP1L, CRTC1, KCNAB2, EMILIN3, HSPH1, ORC2, C3, RNF180, PDE1C, BICRA, GPAM, DPP3, RERGL, MARCO, MTMR14, TCERG1L, FDX1, PLA2G4C, FAM86B2, SYK, PDPR, NANOGNB, GFRA1, SLC5A5, SLCO2B1, GLT1D1, LDLRAD4, FSD1L, ELOVL3, LRRC49, CES3, PPFIBP2, MYO9A, USP17L11, TBX1, MUC12, RSPH10B2, JAKMIP1, PRDM16, PPP4R3A, LRRC37A, PLK5, NEO1, LHPP, WSCD2, SEC14L2, ZNF354B, TSPAN18, KIR2DS4, FGD3, LRP6, GPS1, H3-3A, C13orf46, SCN10A, PCK2, ELFN1, DMRT3, SLC23A2, EMB, CACUL1, MAGI3, PRIMA1, GRIK2, SLC20A2, BICD1, CACNA2D4, MAFG, SPATA31F1, CSMD2, DTL, MYO5C, CXCL14, GPHN, TRUB2, C1QTNF1, DCAF7, ZNF283, SAMD4A, KLF9, PKP3, GATB, POU2AF2, ANO2, SERPINB1, ATP2A1, ALDH8A1, MADD, OAS3, ANO7, CLEC18B, ADA, TTC17, ZFYVE28, RELT, SRD5A1, DGKZ, PNPLA7, TPD52L1, SIRPA, KCNG2, SMYD4, AVPR1A, CHRM3, INPP5A, PRKACB, SERPINA9, EPPK1, KHDRBS3, STK10, LMF2, ADRA2A, EFCAB13, CDC50A, NUP214, CMTM4, PPP1R18, RNF157, PIP, ZFR, CABYR, AIG1, MTMR11, IFT54, ITPRID1, KRTCAP2, RIMBP2, MYBPC2, GASK1A, SNPH, GIPC1, NAPA, MEF2C, GABRB2, FABP5, WDR25, ZNF496, NBPF11, THAP1, PEPD, TCAIM, ZNRF3, TARDBP, AKAP11, ACAD8, MANBAL, ATP10B, TLX3, RPRD1B, SGCD, COA7, CPNE8, DDX4, TEX10, SBNO2, KCTD2, KIAA0319L, MICAL3, CDKN3, PSPC1, ZNF282, ACLY, TENM2, NAALAD2, PHACTR3, CNTNAP2, SETDB1, CTNNA3, NOS3, NFE2L3, NCS1, COL5A1, PGBD5, MAPKAP1, OR6B3, SLC22A10, NCAPG2, SLC25A26, PCDHGA1, SMYD3, USP24, OSBPL10, GABBR2, PGLS, PPP3CA, TRANK1, TRAK1, CCT6B, EPHB4, GALNT2, TMEM43, NTM, CLPP, PARVB, GRM8, SPARC, COG4, RGS22, CDH18, TINCR, SELENOS, BRD1, CEP112, RAPGEF5, UBE2U, COIL, SLC51A, PLCG1, ZBTB34, CCL24, NDUFS6, PPP1R3C, EPB41L1, SLC66A2, MYRIP, SPMIP10, ZNF473, CHN2, VCL, PRUNE2, PRKCQ, PTPN2, CHRNA1, PCP4L1, XYLB, ARHGAP32, USP28, INO80, VAV1, ANKRD36B, BARX1, SLC1A5, ZNF292, MTRES1, TTBK2, CNTLN, FAF1, SMG9, RAB3IL1, LYN, UBQLN4, ETV3, TPK1, PIWIL2, BFSP1, RASGRF2, FCGBP, WDR46, DDX50, LIPH, ATP1A3, BCAT2, KIF17, CCDC186, ARMH1, GPAT2, RGSL1, ITGAX, PFKFB3, GRK1, PIGX, ARHGEF18, LRRTM4, TANK, TRIM47, ENO2, STXBP6, CACNA1C, JPH2, SHISA9, SLN, DYSF, SPX, ZMYM2, SPAG16, PDXDC1, RDM1, MYO5A, PKD1L2, GINS1, PAPPA2, SEL1L3, VDR, STIM2, PCGF2, DUX4, ZCWPW2, SCGB2A2, CCDC91, GOLGA6B, TUT4, RUBCN, RPL41, HMCN1, FANCD2, FAM110B, CAPN8, CUL3, SCN5A, RWDD1, ZNF827, CNTN2, TBATA, PDZRN4, GAS7, N4BP2, NUAK1, COL16A1, RHCE, ZNF274, MCMBP, DDB1, SYNM, NF2, GAS2L3, CYP3A43, EPHB1, AFF1, SEPTIN9, EBF3, SLC22A3, INTS11, NME4, LRPPRC, RNF220, PEX5, ASMT, RPS6KA5, PREP, SLC17A8, COL20A1, ZNF594, ELP4, ZGPAT, LY9, FUT6, AKR1D1, DNAH14, TTC34, CTXND1, MUC5AC, PSPH, ANKRD11, CCDC88B, CEACAM7, CDC42EP2, CPXM2, C4orf51, WDR26, ATG10, CISD2, KIF2A, SCHIP1, OR2T2, UNC13B, PARD3B, TAF6L, SV2B, CERK, CTNNA1, CEP72, CMYA5, BTBD16, IL20RB, PDE11A, TAF5, SLC38A1, GCNT2, USP6NL, CACNA1H, PTER, PER3, WDR18, TDRD9, AKAP19, LIMK1, TRIM42, TAF11L9, BPNT1, SRGAP2B, NAT1, DSTYK, CCL23, CACNA1E, LIG3, SOSTDC1, RNF150, FANCA, MBD6, CCNB2, HSH2D, SEL1L2, MGAT4C, ANKFN1, SEPTIN8, ZFHX4, RPL39L, ZHX3, SAP30L, GANAB, COX7A1, RBPJ, AP1S3, FIRRM, SACK1E, KLHDC1, UBE2D3, KLHDC4, ZMIZ2, RSL1D1, RREB1, RBFOX3, CAPN1, ACKR5, ZNF316, KANSL1, GNAZ, FOXO1, ERCC6L2, FAM90A24, RIT1, FAM237A, SNX25, ABCC10, TIGD4, SLC22A24, EXD3, COL4A2, USP43, ARHGEF28, RIF1, KCNK12, PCBP2, ZNF469, ACOXL, PSMA1, SORCS1, ENDOD1, LY6L, RCL1, KCNK7, LOC102724197, AKAP6, DEFB115, MBD2, ALDH1A2, TBL1XR1, TNRC18, CRAT, SRGAP2, STX8, APBB2, SPSB4, KATNIP, DOCK2, AP3B1, P2RX7, EGLN1, CYP2R1, RPF2, UBE3B, ASIP, GATA4, GPR101, USP7, FAM162B, ZNF124, TEAD1, SPACA3, CD86, DST, PCDHB4, AKAP17A, PSAT1, THAP12, PPRC1, ZFAT, SULT1C2, MARK1, DOK7, THSD7B, DNAH1, LACTBL1, NPR3, MTMR3, MANF, PARP1, CTNND2, PDCD11, RPS15A, NCALD, LAMA1, MNS1, SCRN3, NDUFA10, SIN3B, PRKAG2, PRPF19, SEMA4D, ESCO1, SMAD7, SSU72L2, LIMK2, NPTX1, ARMC9, SIL1, TRAPPC9, DNAH7, THSD1, MYH7B, DNAJC5B, PAX2, AOAH, NACC2, HMCN2, TENT2, CYBA, TUBA1C, CHAF1A, SOCS4, AGAP1, MGAT4D, CSF1, CDK5, GRB7, TDRD12, SEL1L, OR10H1, YME1L1, MPP7, SYNGR4, IL2RB, DUSP8, BPNT2, UPF2, CAMKMT, AVL9, RNF8, GAS1, KCTD3, EGFR, TMEM150A, TRIR, HPS4, STIP1, RUFY2, SLC7A5, RMND5B, NR4A1, CTSW, CXXC5, MRPL4, TRIM44, PLEKHM3, SMIM23, NCOR2, BSN, TRIM66, THRB, PDE4A, ADGRF4, GOLPH3L, SDE2, GARIN1A, CENPB, SLA, HNRNPUL1, CWH43, IFT74, MATR3, ESRRA, RNF44, CALB1, PARD6G, NPPA, AGBL4, FAH, RIPOR3, NONO, RERE, EXOC7, DHRS12, TRIM36, POLQ, EVC2, GSE1, PTPRN2, CIITA, GGA3, ZNF146, FUBP1, EHMT1, LMNB1, BCAR3, MACF1, TMEM132D, DOCK1, CNBD1, GLI3, SNX11, PPIL4, NVL, ANKRD36C, DMRT1, JHY, SLC25A41, MAML1, PRKAA1, GAS6, TACC2, SON, TRAPPC10, LRFN1, CACNA2D2, PIP4K2A, SCML4, SSR1, HDAC4, SEC23B, SRSF5, ADCY9, TTLL5, PRR23E, DPP6, PLAT, ZRANB3, DNAJC1, ZNF679, OSBPL1A, GPT2, GPRC5A, PHF14, NCLN, TCF25, GCHFR
